Paper: PMC12174549
Gene lists read by software from the paper's tables and supplementary files (Rummagene). Names were converted to human gene symbols, whatever the organism studied; row order is not kept.

Column: APJCP-26-735.nxml-Table_3-Target_gene
Genes (5): ADAM10, PDCD4, SOX4, YWHAZ, ZEB1
